Paper: PMC11667596
Gene lists read by software from the paper's tables and supplementary files (Rummagene). Names were converted to human gene symbols, whatever the organism studied; row order is not kept.

Column: mmc1.xlsx-Coronary_Bare_Metal_Stent-REMEDIAL_ACTION
Genes (6): BLOC1S3, OXT, PRB1, RB1, RELN, RGN

Column: mmc1.xlsx-Coronary_Drug-Eluting_Stent-REMEDIAL_ACTION
Genes (7): BLOC1S3, CD44, OXT, PRB1, RB1, RELN, RGN
